Paper: PMC10844868
Gene lists read by software from the paper's tables and supplementary files (Rummagene). Names were converted to human gene symbols, whatever the organism studied; row order is not kept.

Column: mmc2.xlsx-Table_S2-hypothalamus-Unnamed_1
Genes (64): TAP1 C9 ACAN IL18 TMEM215 EVPL RFLNA ANKRD34B PCOLCE2 GBP3 AQP3 PLAC8 TMEM61 RAD54B SLC17A8 SYTL1 MAP3K8 LRRC2 TTR IRAK4 MEF2B TAP2 PMEL CALML4 PAX3 AADAC ADM DIO3 DKK1 HDC SERPINE3 TRHDE TACR3 AGRP STEAP4 C1S VIP EDN2 C1R CRH FST TNFRSF13B PLLP CRACD HSD17B2 SLC6A14 CCL4 PGR DNAJA1 AKR1B10 PIN1 CXCL8 ARK2C TESPA1 S1PR3 TOP2A HDGF GREB1 STK17A SLC13A3 HSPB1 PHF7 MGAM IL12A

Column: mmc2.xlsx-pituitary-Unnamed_1
Genes (261): ZP1 NYX CAMK4 LRP2 ANLN LSS LAMB1 PTPRO COL8A2 SLC16A1 LONRF1 SPP1 SOX6 GSTM2 FRAS1 CNTNAP5 FDFT1 RGS6 ITGA9 PCP4 UMOD RLN3 QPCT GLRA2 RBPMS2 PSAP HHATL COL4A6 AQP1 STMN3 TMEM130 DHX9 ASPG FBXL12 HS3ST5 PCDH9 TLR7 TGFBI HSDL2 STRA6 RTN1 CFAP251 ADA BCL11B ADRA2A SMPDL3A COXFA4L3 HSPB1 LZTS1 PPP1R1A OSTN RPH3A FGF1 HS3ST3B1 FGL2 SLC9A3 PTN LAMA2 C4A TRPC6 SHISA6 C10orf90 SFRP4 NCKAP1L SHH BMP4 GSX1 DLGAP5 ANO6 JAK3 MSTN TMIGD1 CD83 VEGFD ATP1B2 CYP19A1 INSIG1 MGLL SP5 SLC4A11 AMBP RAD54B UPK1B WDCP HCN2 AGBL1 ASPA GREB1 CALCR DMRT2 MYF6 PI15 UPK3B F10 AGTR2 TMEM201 MAP6 RASGRF1 FOXN4 RIMS1 PLCL2 CYP26A1 NDNF ABCB11 SLC5A5 TFPI GGT7 NPY1R UNC5C GJC1 DCHS2 ALDH1A3 CHRNA4 NTRK2 ACACB TMEM196 CBLN2 ARC CPN1 DNAJB5 ALK MPP1 KIRREL3 RASAL1 MYO1H IP6K3 SELE APCDD1L TNFAIP6 CHAF1B CFAP126 COL19A1 MAP3K19 DEPTOR ACAT2 KLRF1 GRM7 MSMO1 KCNS3 SLC22A31 SLC17A6 OTOG RAD54L OPN3 TOP2A DHCR24 SPON1 OSGIN1 MAP3K6 STX3 ANKRD29 PCOLCE2 SYN3 TSPAN8 GPR37 STK32B LRRC3B LRRC9 CLEC3B SLC1A6 MFNG SOD3 TLL2 PCDH10 ADAMTSL5 SNTN CHRNA7 CA4 KCNMB2 TPBG EVPL PGF INHBB CCBE1 KRT75 CNTN5 LIPG RASL10B KIF26B EVA1C CYP26C1 ADAMTS8 FCGBP LDLRAP1 DIO2 LRIT3 CSMD3 FREM2 OTOGL NTN4 ALDH18A1 PRL TMEM221 CCL3 C1QTNF1 TSKU CCK DLC1 FABP3 APBB1IP HMGCS1 GABRG3 ADAMTS4 PTPRR VWA3B RGN TPD52L1 ASIC2 VTN TXK CETP GJA5 FHDC1 LDLR TOM1L1 C2orf66 SERTM1 XKR4 PIGR GCC1 CCNB1 SLC7A2 ANGPT4 CDH6 UNG SLCO1C1 TFRC SPTLC3 IBSP TP53INP1 ARHGEF26 FEZF1 SCG2 NRGN CTSL MAP3K8 CMKLR2 KNG1 DLK1 PDZK1IP1 TIAM2 NKD1 GFRA4 GRIN1 GAP43 IDI1 VIT HAVCR2 GRIN2B IQGAP3 SLITRK1 IDO2 GPR156 SEZ6 HDGF HHIP SEMA3A TBX20 BRINP3 SCN1A EDA2R

Column: mmc2.xlsx-thyroid-Unnamed_1
Genes (109): IQCH NGRN CR2 SLC5A11 GCC1 CNNM1 LANCL2 POSTN GREB1 CLEC3B NSUN7 SULF1 TFPI SLC18A2 MYOM2 FICD PIWIL1 PMEL IRAK4 FRMD3 RYR1 ATP13A5 NUDT7 RBBP8NL ACACB RAD54B HERPUD1 WNT16 ZP1 PAMR1 SMKR1 GDPD5 CRLF1 CAPRIN2 SGCG OPN5 KDELR3 LRRN4 CACNB2 C11orf96 MATN2 GTSF1 CCT8 TSPAN7 PPM1E TM4SF1 DUSP5 TEKT2 TMC2 CHGA MAP3K8 CORIN DHFR COL28A1 MGP DDX43 SLC22A31 DOK5 LRRC15 FBLN5 ERBB4 LAMC3 MYRF THSD7B LHFPL5 MSANTD3 TRPM6 VWA3B GABRG3 SLC12A5 CSPG5 FOXA1 FGFBP2 KCNIP4 TMEM169 PLP1 GADD45G SGCA IL18 SLC13A3 GRK5 RET RASD2 MC5R TRANK1 HDGF RACGAP1 STC2 GBP1 HHAT TFCP2L1 GBP3 TMC5 ADRA2A BMPR1B VSIG10 SH3GL3 CCN2 MYOC DHCR24 NAV2 PYROXD2 XKR5 FZD10 CETP CLEC17A TMEM59L PAX9 MSMO1

Column: mmc2.xlsx-ovarian_stroma-Unnamed_1
Genes (733): CCNL1 MYD88 WIPF1 CEMIP SH3PXD2B DNAAF1 CDH6 BRINP1 CCL3L1 VEZF1 EHD4 VCAM1 SFRP2 RIPOR2 UMODL1 KCNK3 PRR16 SLC5A1 CLEC19A MAP3K8 CA4 TMEM266 STAB1 JPH3 GPX2 ISL2 MEF2B RUNX1 SCARF1 CD83 ZCCHC24 RNF144B LINGO1 GAB2 COL5A1 NHERF2 CLEC12B LY86 MPRIP FOS SLC38A6 FGFRL1 DYSF EMILIN1 RASD1 ZHX2 FKBP5 COL1A1 MMP16 RARA PDE4A GPM6A IKZF1 CD200 CTIF FAXDC2 FAS ASAP1 CALHM2 KLHL41 PROX1 BEST4 TESPA1 CSRNP1 PITPNM1 HCN1 NCF1 THBS2 FZD2 LGALS2 DLL1 RAD54B NR1D1 CLUL1 CRIP1 RIPOR1 NUGGC SUPT5H TBC1D24 MOB3C NEK5 ACTN1 EDEM2 SLC8A1 PMAIP1 CPNE5 GNA14 OR51G2 IL10RA PI15 TGM3 OLFML1 TPPP3 CROCC DENND4B GOLIM4 THSD4 CDKN2C PTK7 SERPINC1 LAMB1 TPM2 FGFR1 SCN3A ALPK1 CSF2RA MGLL PECAM1 MAP3K2 LRRC25 PTPRU COL6A2 FLT1 FOXO3 BCL11B TRPC6 ANK1 JUN GCC1 NR1D2 SETBP1 AXL INHBA GPRIN3 LBH CMIP IL7R MCUB CTSK KCNMB1 POLR2J CUX1 NKX2-3 BTBD19 SOD3 LONRF1 FHL5 IGSF10 GPR75 RAB3B ALOX5 ZEB2 PTCHD1 SLC18A1 FCGBP AQP1 BEAN1 ATP6V0A4 NCKAP1L HOXD10 ABCG2 PTPRK CA2 KDM1B SHTN1 DOCK8 LPXN CHRAC1 CLIC2 SH3BGRL LOXHD1 RGS18 CRYL1 HENMT1 TBXA2R PGR CHSY1 LRRIQ1 CACNA1E MAP6 TMEM59L DMTN MST1R FLT4 PDCL2 C1QTNF1 ANKFN1 ITGA11 HOXA5 KCNK16 VSIR APOD ELMO3 TFPI2 SMAD6 DLGAP1 PTPRC RCC2 FAM237A CD79B UST CSPG4 PCOLCE2 CCDC146 GRK7 HIC1 GPR137B USP6NL NYAP2 EGR1 FBXL22 ALDH1A3 TSPAN8 STAT5B BATF3 RGS1 TMEM26 LDB2 CALHM5 ERG KIAA0408 CCDC50 ARHGAP45 SLC1A6 VWF NEURL1B BAZ2A HEG1 NCOR2 ITGA1 CDKN1B JMJD8 LIMD1 BMP1 SMAD7 TLE2 DAAM2 ABCA10 KLHL29 ITIH2 LFNG KCNQ5 GDF6 CPA2 TMEM200A GJC1 LZTS3 BCL2L11 SLC43A3 DNMT1 ADRB1 FIGLA NETO1 MYH9 HRH1 TEAD3 PPP1R12A IGF1 MRPL53 C1QTNF3 TMPRSS6 TPM1 DCSTAMP TGFBI PIK3C2B KIAA1755 PKIB SEMA4G FIGN BCOR NFIC ANO6 ZHX3 CLEC2L ANKRD29 KMT2B ATOH7 ABLIM3 PCSK6 KCNJ5 LRRC66 CSRP1 CLEC3B TAP1 HSPG2 ITGB2 ALKBH8 LMNA AFAP1 HSPB1 ADAMTS9 CTTN CDC14B EDNRA TAGAP LOXL1 CERCAM SIX1 GSE1 ANGPT4 ILDR2 STING1 KLF13 RPS6KA5 SHE ZNF366 TMEM64 RASSF8 COL14A1 FAM167A LMO2 SPARC CXCR1 ROCK2 PTGS1 SMIM14 FLNC RUNX2 MARCO CTTNBP2NL POLN SLC46A2 CLDN22 SORBS3 ADAMTS1 CLMN LECT2 TGFBR3 ECSCR CHRDL2 A2M MLC1 OTOGL TIE1 CADM3 AFP CD74 KLF2 SBNO2 SH2B3 DOK2 VIPR1 ROBO4 FMOD CEBPA ZNF236 SRXN1 RAB3C PRG4 PALM2AKAP2 CHRM4 MEOX2 NUAK1 CHGA GGT5 CCL4 SEMA3C PDZRN3 ENDOD1 GALNT15 GSC LMTK1 COL1A2 CDH17 CSF1R PTPN7 BTLA HOXB3 SLC25A40 JPH2 CDYL2 SOX10 CP VWCE CCN2 CAP2 HSPA12B TBC1D8 PELI1 PPP1R1B MAP3K3 KCNQ3 HLX LY6E SERTAD2 FGF10 ADGRE3 ALPL PLAC9 LIMS2 CEMIP2 ITGA8 BTK CORO1C DGKH MFNG ARHGAP31 C9orf152 NR2F1 KCNS3 ZFP36L1 ISLR NGEF AFAP1L1 SYT7 ADGRF5 PLEKHO2 FNBP4 GJA8 SLC35E4 LRRC43 ABCC9 NOTCH1 NR4A3 PCBP3 FCRL3 LCP2 SMTN RASSF3 SEC24D CAVIN2 GTF3C5 SEZ6L JAK3 HAS2 TNS1 SLC4A1 SLC12A5 C4A PRKCQ PSTPIP1 SPTBN5 LOX CTRB1 GABRA2 CD2 CYTH4 MAOA LRRN4 MYO1F SRGAP2 SH3TC2 SGCG ARHGAP20 SLC2A5 FZD1 NFATC1 PEAR1 SYCP2 HIPK2 TET3 PPP2R2B ZCCHC9 MBNL1 ADRB2 SKI PROCR MALT1 BOC ADCY8 ZP3 ADCY2 HORMAD2 CASP8 TNS2 PRXL2A CD180 ADAMTS5 ITGA2B TECRL TBX18 GALNT5 NPAS2 CREB3L1 THRA KCNQ4 GUCY1A2 MBOAT1 CHST14 PIK3CG DSC1 SEMA6C NPR2 YBEY NR1H4 HDGF TECTB RSPH9 DNAH17 CBFA2T3 INPPL1 TGFBR2 NCF4 LRRC55 CNN2 CCDC80 FKBP9 MAFB ANKRD34A SLC16A2 TCFL5 NMRK2 L3MBTL3 ITGA7 TNFSF10 TRPS1 MYH11 PRIMA1 C1R TLR7 FBLN1 CYBA PALLD EMILIN2 IL18R1 IL18RAP FOSL2 PLXNC1 JCAD TAGLN KDR RHOQ TLR4 PLEKHO1 FLI1 PIK3R6 SCARF2 MAP3K6 KLF9 PREX1 RAVER2 FHL2 MRC2 PKD1 METTL27 APOL3 HACD4 FGF1 CEBPB CDH5 FKBP10 ANKRD13B SNAP91 RCSD1 LRRC15 CHST11 CXCL8 LRRC75A POSTN C7 S100A4 MAMDC2 PRDM6 DIPK2B SHROOM4 NRGN NID1 LHX6 PAQR3 SFRP4 CPA1 MMRN1 KLHL4 TCF15 C5AR1 MOCS2 DYNLT2 GBP1 CHRNA7 KDELR3 CHD3 TXNIP CTNS P2RX1 RHOA ADAMTS12 ADAMTSL2 TNMD SMARCC2 MC5R HOXA3 HOXD4 CSNK1G3 ACVR2A HRH3 NHSL2 TNFRSF25 PRNP SSPN APOLD1 TMC6 PLCD3 COL8A1 PLTP SASH3 CTBP2 TNFRSF9 SFR1 KERA GJA5 GEMIN6 CMYA5 ARSD IGFBP4 MYO3A MN1 RHOJ COL6A3 ADGRG6 PRUNE2 S1PR1 THBS3 ERN1 COL3A1 SEMA3D DLG2 G6PC1 KCNMA1 EHD2 UBASH3B PCSK1 POPDC2 HDAC7 BHLHE40 THRB SLIT1 ANPEP PPARGC1B SVEP1 CSF3R LRRC32 ANTXR1 RAI1 FRZB INF2 GINS1 RGMA NECAB1 ALOX5AP NME5 KCNK13 ADD2 F10 ACKR1 DBN1 LCK PRSS35 PRAM1 TDRD15 GRB10 PAMR1 AHNAK CLHC1 FMNL2 FABP5 IRAG1 NDUFV3 ARHGAP23 DPYSL2 MRC1 CCN4 PHYKPL DTX1 HHEX PLIN1 RGS7BP FMO4 CSF2RB ASAP3 EMP1 AKNA SIRPA TNXB SERPING1 NBL1 SOCS3 MEIS2 FGFBP2 C1orf174 FERMT2 COL6A1 KIRREL1 P3H3 SNED1 CR2 IL1B NCALD PTAFR TECTA TFEC ADRA1D PPIL6 ATP1A2 EPB41 ROR1 CPED1 CRIM1 RFESD LPAR5 GZMA TIMP2 ABHD5 AGTR1 UBTF PRICKLE2 C6 TM4SF1 FN1 WSCD2 GSN BCL6 DLL4 NIBAN1 TENT5A FRMD6 DDO SPTB CASR RAB23 PDGFD NLGN3 PARVA DACT1 ADRA2A ARHGAP9 GREB1L CELF3 SAMSN1 MMP2 TRIM27 PLA2G4E IFITM1 IL12RB1 PODN CDKN2B SERPINB10 ART4 MBNL3 KLRF1 TRIM7 MED13L PDE3B LIMK1
